Gene lists read by software from the paper's tables and supplementary files (Rummagene). Names were converted to human gene symbols, whatever the organism studied; row order is not kept.

Genes (395): A2M, ABCA8, ACKR2, ACSL5, ADAMTS15, ADAMTS5, ADGRL4, ADH1B, ADORA1, AFF2, AKAP19, ANGPTL4, ANKRD37, ANXA3, AOX1, APOBEC3B, APOLD1, AQP1, ARC, ARHGAP22, ARHGEF37, ARRDC4, ATF3, ATF5, ATP8A1, B3GNT5, B4GALT6, BAALC, BACH2, BCAM, BCL2, BDKRB1, BHMT2, BMAL2, BMPER, BTG2, C10orf105, C1QTNF7, C1orf167, C3, C8orf34, CACNA1H, CACNA2D3, CADM1, CADM4, CADPS, CAVIN2, CAVIN4, CD40, CDCA7, CDCP1, CDH1, CDH3, CDK15, CELSR1, CES1, CFAP251, CFD, CHRDL1, CHST6, CLCA2, CLIC5, CNTN3, CNTNAP2, COBLL1, COL10A1, COL11A1, COL13A1, COL15A1, COL21A1, COL4A4, COL4A5, COLEC12, COXFA4L2, CPE, CPM, CRISPLD1, CRISPLD2, CRYAB, CTHRC1, CYP11A1, CYP4X1, CYRIA, CYYR1, DAPK2, DCHS1, DEPTOR, DIO2, DLGAP5, DLX3, DLX5, DLX6, DNAJC6, DOCK3, DPP4, DPYSL4, DUOX1, DYNC1I1, E2F8, ECHDC3, EDN1, EDNRA, EFHD1, EFNA5, EGR3, ELFN1, ENPP1, EPGN, EPHA4, EPHB6, ERG, EVI2A, EXPH5, EYA2, F10, F2RL2, F3, FAM167A, FAM89A, FBN2, FGD5, FGL2, FHAD1, FHIP1A, FLT1, FOSB, FRAS1, FRMD4B, FRRS1L, FRY, GALNT3, GALNT6, GAS1, GAS6, GATA2, GDF5, GDF6, GDNF, GGT5, GNA14, GPAT2, GPC3, GPR158, GPR39, GPR68, GPR85, GPRC5A, GPRC5C, GSAP, GTSE1, H2AC6, H4C8, HACD4, HAPLN1, HAPLN3, HAS2, HCN1, HES4, HEY1, HEYL, HMMR, HOXB2, HS3ST3A1, HSD11B1, HSPA2, ID4, IFI27, IFITM1, IGF2, IGFBP7, IL15, IL17RD, IL20RB, IL27RA, IL7R, INMT, IRF6, IRX5, ITGA10, ITGB2, ITGB4, JAKMIP3, KCNJ2, KCNMA1, KCNS3, KIAA1671, KIF14, KIF20B, KLHDC7B, KLHL13, KRT18, KRT19, KRT7, KRTAP2-3, LAMA1, LAMA3, LAMA5, LBH, LDHD, LEPR, LGALS3BP, LGR4, LIMCH1, LONRF2, LPXN, LRRC15, LRRC17, LRRN1, LYPD1, MAB21L3, MAFB, MAMDC2, MCAM, MET, MFAP3L, MFGE8, MGP, MGST1, MME, MMP16, MMP17, MND1, MOXD1, MX1, MYEOV, MYH15, MYPN, NALF1, NCAM1, NCKAP5, NDNF, NEK2, NETO2, NID2, NLGN1, NOG, NOTCH3, NPAS1, NPR1, NR2F1, NRIP3, NRK, NRP2, NUF2, ODAD2, OSBP2, OSR2, OXTR, PADI2, PAIP2B, PALMD, PAPLN, PAPPA, PAX9, PDE10A, PDE1A, PDGFC, PDPN, PDZD2, PENK, PFKFB3, PITX1, PLA1A, PLCD4, PLEKHA6, PLPP3, PLXNB3, POU2F2, PPP1R12B, PRDM1, PRDM6, PRELP, PRKAA2, PSG1, PTGER3, PTGES, PTHLH, PTN, PTPN3, PTPRD, PTPRN, PTPRQ, PYGM, QPCT, RAB27B, RAB3A, RAC2, RARRES2, RASD1, RASGRF2, RASGRP3, RASL11A, RDH10, RETREG1, RFX8, RGCC, RGS17, RGS5, RHBDF2, RIMS1, RNF125, ROBO2, ROR2, RRAD, RTN1, RUBCNL, RUNX3, S1PR1, SBSPON, SCD, SCN9A, SELENBP1, SEMA3B, SEMA6D, SFRP1, SGCA, SGIP1, SH2D5, SHC3, SHROOM2, SHROOM3, SIGLEC15, SIX2, SKA3, SLC14A1, SLC16A14, SLC16A9, SLC1A2, SLC1A3, SLC1A7, SLC22A3, SLC40A1, SLC6A6, SLITRK1, SLPI, SNAI1, SOD3, SORBS1, SOX6, SPINT2, SPRY1, SPTBN5, ST6GALNAC3, ST8SIA1, STARD8, STAT4, STC2, STK26, STRIP2, STX1B, SULF2, SUSD2, SVIL, SYNPO2, SYT7, TBC1D4, TBX15, TEC, TENM3, TGM1, THEMIS2, TIAM1, TINAGL1, TLR4, TM4SF20, TMEM132A, TMEM132B, TMEM150C, TMEM59L, TMTC1, TNFRSF11B, TNFSF9, TNIK, TNNC1, TNS3, TOX2, TP63, TRABD2A, TRHDE, TRMT9B, TROAP, TRPC6, TSPAN12, TSPAN2, TTLL7, USP44, VIT, VSNL1, VTN, WNT16, WNT5B, XKR6, ZBTB46, ZC3H12A, ZNF385D
Column: Table_4.XLSX-ALL_Diff_exp_genes-Unnamed_0
Caption: genes were up-, and 202 genes were down-regulated in maxilla-derived hPDCs (Figure 5C and **Supplementary Table S4**)  List of up- and downregulated genes of hPDCs obtained from mandible compared to maxillary hPDCs  Click here for additional data file

Genes (396): A2M, ABCA8, ACKR2, ACSL5, ADAMTS15, ADAMTS5, ADGRL4, ADH1B, ADORA1, AFF2, AKAP19, ANGPTL4, ANKRD37, ANXA3, AOX1, APOBEC3B, APOLD1, AQP1, ARC, ARHGAP22, ARHGEF37, ARRDC4, ATF3, ATF5, ATP8A1, B3GNT5, B4GALT6, BAALC, BACH2, BCAM, BCL2, BDKRB1, BHMT2, BMAL2, BMPER, BTG2, C10orf105, C1QTNF7, C1orf167, C3, C8orf34, CACNA1H, CACNA2D3, CADM1, CADM4, CADPS, CAVIN2, CAVIN4, CD40, CDCA7, CDCP1, CDH1, CDH3, CDK15, CELSR1, CES1, CFAP251, CFD, CHRDL1, CHST6, CLCA2, CLIC5, CNTN3, CNTNAP2, COBLL1, COL10A1, COL11A1, COL13A1, COL15A1, COL21A1, COL4A4, COL4A5, COLEC12, COXFA4L2, CPE, CPM, CRISPLD1, CRISPLD2, CRYAB, CTHRC1, CYP11A1, CYP4X1, CYRIA, CYYR1, DAPK2, DCHS1, DEPTOR, DIO2, DLGAP5, DLX3, DLX5, DLX6, DNAJC6, DOCK3, DPP4, DPYSL4, DUOX1, DYNC1I1, E2F8, ECHDC3, EDN1, EDNRA, EFHD1, EFNA5, EGR3, ELFN1, ENPP1, EPGN, EPHA4, EPHB6, ERG, EVI2A, EXPH5, EYA2, F10, F2RL2, F3, FAM167A, FAM89A, FBN2, FGD5, FGL2, FHAD1, FHIP1A, FLT1, FOSB, FRAS1, FRMD4B, FRRS1L, FRY, GALNT3, GALNT6, GAS1, GAS6, GATA2, GDF5, GDF6, GDNF, GGT5, GNA14, GPAT2, GPC3, GPR158, GPR39, GPR68, GPR85, GPRC5A, GPRC5C, GSAP, GTSE1, H2AC6, H4C8, HACD4, HAPLN1, HAPLN3, HAS2, HCN1, HES4, HEY1, HEYL, HMMR, HOXB2, HS3ST3A1, HSD11B1, HSPA2, ID4, IFI27, IFITM1, IGF2, IGFBP7, IL15, IL17RD, IL20RB, IL27RA, IL7R, INMT, IRF6, IRX5, ITGA10, ITGB2, ITGB4, JAKMIP3, KCNJ2, KCNMA1, KCNS3, KIAA1671, KIF14, KIF20B, KLHDC7B, KLHL13, KRT18, KRT19, KRT7, KRTAP2-3, LAMA1, LAMA3, LAMA5, LBH, LDHD, LEPR, LGALS3BP, LGR4, LIMCH1, LONRF2, LPXN, LRRC15, LRRC17, LRRN1, LYPD1, MAB21L3, MAFB, MAMDC2, MCAM, MET, MFAP3L, MFGE8, MGP, MGST1, MME, MMP16, MMP17, MND1, MOXD1, MX1, MYEOV, MYH15, MYPN, NALF1, NCAM1, NCKAP5, NDNF, NEK2, NETO2, NID2, NLGN1, NOG, NOTCH3, NPAS1, NPR1, NR2F1, NRIP3, NRK, NRP2, NUF2, ODAD2, OSBP2, OSR2, OXTR, PADI2, PAIP2B, PALMD, PAPLN, PAPPA, PAX9, PDE10A, PDE1A, PDGFC, PDPN, PDZD2, PENK, PFKFB3, PITX1, PLA1A, PLCD4, PLEKHA6, PLPP3, PLXNB3, POU2F2, PPP1R12B, PRDM1, PRDM6, PRELP, PRKAA2, PSG1, PTGER3, PTGES, PTHLH, PTN, PTPN3, PTPRD, PTPRN, PTPRQ, PYGM, QPCT, RAB27B, RAB3A, RAC2, RARRES2, RASD1, RASGRF2, RASGRP3, RASL11A, RDH10, RETREG1, RFLNA, RFX8, RGCC, RGS17, RGS5, RHBDF2, RIMS1, RNF125, ROBO2, ROR2, RRAD, RTN1, RUBCNL, RUNX3, S1PR1, SBSPON, SCD, SCN9A, SELENBP1, SEMA3B, SEMA6D, SFRP1, SGCA, SGIP1, SH2D5, SHC3, SHROOM2, SHROOM3, SIGLEC15, SIX2, SKA3, SLC14A1, SLC16A14, SLC16A9, SLC1A2, SLC1A3, SLC1A7, SLC22A3, SLC40A1, SLC6A6, SLITRK1, SLPI, SNAI1, SOD3, SORBS1, SOX6, SPINT2, SPRY1, SPTBN5, ST6GALNAC3, ST8SIA1, STARD8, STAT4, STC2, STK26, STRIP2, STX1B, SULF2, SUSD2, SVIL, SYNPO2, SYT7, TBC1D4, TBX15, TEC, TENM3, TGM1, THEMIS2, TIAM1, TINAGL1, TLR4, TM4SF20, TMEM132A, TMEM132B, TMEM150C, TMEM59L, TMTC1, TNFRSF11B, TNFSF9, TNIK, TNNC1, TNS3, TOX2, TP63, TRABD2A, TRHDE, TRMT9B, TROAP, TRPC6, TSPAN12, TSPAN2, TTLL7, USP44, VIT, VSNL1, VTN, WNT16, WNT5B, XKR6, ZBTB46, ZC3H12A, ZNF385D
Column: Table_4.XLSX-ALL_Diff_exp_genes-Unnamed_1

Genes (183): ADGRL4, AFF2, AKAP19, APOBEC3B, APOLD1, ARHGAP22, ATP8A1, B3GNT5, B4GALT6, BAALC, BACH2, BCL2, BDKRB1, BMAL2, BMPER, CADM1, CADPS, CAVIN4, CDCA7, CDCP1, CDK15, CELSR1, CFAP251, CHST6, CNTN3, CNTNAP2, COL11A1, COL13A1, COLEC12, CRISPLD1, CRISPLD2, CTHRC1, CYRIA, CYYR1, DCHS1, DLGAP5, DLX5, DLX6, DPP4, DUOX1, DYNC1I1, E2F8, EFNA5, ELFN1, ENPP1, EPGN, EPHA4, ERG, EVI2A, EYA2, FAM167A, FAM89A, FGD5, FHAD1, FHIP1A, FRMD4B, GALNT3, GALNT6, GAS1, GAS6, GDF5, GDNF, GPAT2, GPR158, GPR39, GPR68, GPR85, GSAP, GTSE1, HACD4, HAPLN1, HAS2, HMMR, HOXB2, HS3ST3A1, IL17RD, IL27RA, IRF6, IRX5, ITGA10, ITGB2, KCNJ2, KCNMA1, KCNS3, KIF14, KIF20B, KRT19, KRTAP2-3, LAMA1, LAMA3, LDHD, LGR4, LPXN, LRRC15, LRRN1, LYPD1, MAFB, MCAM, MET, MME, MMP16, MMP17, MND1, MOXD1, MX1, MYEOV, MYPN, NALF1, NCAM1, NCKAP5, NDNF, NEK2, NETO2, NOG, NRIP3, NRK, NRP2, NUF2, ODAD2, OSBP2, PAIP2B, PDGFC, PDPN, PDZD2, PITX1, PLCD4, PLXNB3, POU2F2, PRDM1, PTN, PTPN3, PTPRD, PTPRN, QPCT, RAB27B, RAC2, RFX8, RGCC, RGS17, RHBDF2, RNF125, ROR2, RUBCNL, RUNX3, S1PR1, SCD, SH2D5, SHROOM2, SIGLEC15, SKA3, SLC14A1, SLC16A9, SLC1A2, SLC1A3, SOX6, SPTBN5, ST8SIA1, STARD8, STAT4, STC2, STK26, STRIP2, STX1B, SULF2, SYT7, TBC1D4, TBX15, TEC, TENM3, THEMIS2, TIAM1, TMEM132A, TMEM150C, TNIK, TOX2, TP63, TRABD2A, TROAP, TTLL7, VSNL1, WNT16, WNT5B, ZNF385D
Column: Table_4.XLSX-Down_in_Mx_Up_in_Md-Unnamed_0

Genes (184): ADGRL4, AFF2, AKAP19, APOBEC3B, APOLD1, ARHGAP22, ATP8A1, B3GNT5, B4GALT6, BAALC, BACH2, BCL2, BDKRB1, BMAL2, BMPER, CADM1, CADPS, CAVIN4, CDCA7, CDCP1, CDK15, CELSR1, CFAP251, CHST6, CNTN3, CNTNAP2, COL11A1, COL13A1, COLEC12, CRISPLD1, CRISPLD2, CTHRC1, CYRIA, CYYR1, DCHS1, DLGAP5, DLX5, DLX6, DPP4, DUOX1, DYNC1I1, E2F8, EFNA5, ELFN1, ENPP1, EPGN, EPHA4, ERG, EVI2A, EYA2, FAM167A, FAM89A, FGD5, FHAD1, FHIP1A, FRMD4B, GALNT3, GALNT6, GAS1, GAS6, GDF5, GDNF, GPAT2, GPR158, GPR39, GPR68, GPR85, GSAP, GTSE1, HACD4, HAPLN1, HAS2, HMMR, HOXB2, HS3ST3A1, IL17RD, IL27RA, IRF6, IRX5, ITGA10, ITGB2, KCNJ2, KCNMA1, KCNS3, KIF14, KIF20B, KRT19, KRTAP2-3, LAMA1, LAMA3, LDHD, LGR4, LPXN, LRRC15, LRRN1, LYPD1, MAFB, MCAM, MET, MME, MMP16, MMP17, MND1, MOXD1, MX1, MYEOV, MYPN, NALF1, NCAM1, NCKAP5, NDNF, NEK2, NETO2, NOG, NRIP3, NRK, NRP2, NUF2, ODAD2, OSBP2, PAIP2B, PDGFC, PDPN, PDZD2, PITX1, PLCD4, PLXNB3, POU2F2, PRDM1, PTN, PTPN3, PTPRD, PTPRN, QPCT, RAB27B, RAC2, RFLNA, RFX8, RGCC, RGS17, RHBDF2, RNF125, ROR2, RUBCNL, RUNX3, S1PR1, SCD, SH2D5, SHROOM2, SIGLEC15, SKA3, SLC14A1, SLC16A9, SLC1A2, SLC1A3, SOX6, SPTBN5, ST8SIA1, STARD8, STAT4, STC2, STK26, STRIP2, STX1B, SULF2, SYT7, TBC1D4, TBX15, TEC, TENM3, THEMIS2, TIAM1, TMEM132A, TMEM150C, TNIK, TOX2, TP63, TRABD2A, TROAP, TTLL7, VSNL1, WNT16, WNT5B, ZNF385D
Column: Table_4.XLSX-Down_in_Mx_Up_in_Md-Unnamed_1

Genes (212): A2M, ABCA8, ACKR2, ACSL5, ADAMTS15, ADAMTS5, ADH1B, ADORA1, ANGPTL4, ANKRD37, ANXA3, AOX1, AQP1, ARC, ARHGEF37, ARRDC4, ATF3, ATF5, BCAM, BHMT2, BTG2, C10orf105, C1QTNF7, C1orf167, C3, C8orf34, CACNA1H, CACNA2D3, CADM4, CAVIN2, CD40, CDH1, CDH3, CES1, CFD, CHRDL1, CLCA2, CLIC5, COBLL1, COL10A1, COL15A1, COL21A1, COL4A4, COL4A5, COXFA4L2, CPE, CPM, CRYAB, CYP11A1, CYP4X1, DAPK2, DEPTOR, DIO2, DLX3, DNAJC6, DOCK3, DPYSL4, ECHDC3, EDN1, EDNRA, EFHD1, EGR3, EPHB6, EXPH5, F10, F2RL2, F3, FBN2, FGL2, FLT1, FOSB, FRAS1, FRRS1L, FRY, GATA2, GDF6, GGT5, GNA14, GPC3, GPRC5A, GPRC5C, H2AC6, H4C8, HAPLN3, HCN1, HES4, HEY1, HEYL, HSD11B1, HSPA2, ID4, IFI27, IFITM1, IGF2, IGFBP7, IL15, IL20RB, IL7R, INMT, ITGB4, JAKMIP3, KIAA1671, KLHDC7B, KLHL13, KRT18, KRT7, LAMA5, LBH, LEPR, LGALS3BP, LIMCH1, LONRF2, LRRC17, MAB21L3, MAMDC2, MFAP3L, MFGE8, MGP, MGST1, MYH15, NID2, NLGN1, NOTCH3, NPAS1, NPR1, NR2F1, OSR2, OXTR, PADI2, PALMD, PAPLN, PAPPA, PAX9, PDE10A, PDE1A, PENK, PFKFB3, PLA1A, PLEKHA6, PLPP3, PPP1R12B, PRDM6, PRELP, PRKAA2, PSG1, PTGER3, PTGES, PTHLH, PTPRQ, PYGM, RAB3A, RARRES2, RASD1, RASGRF2, RASGRP3, RASL11A, RDH10, RETREG1, RGS5, RIMS1, ROBO2, RRAD, RTN1, SBSPON, SCN9A, SELENBP1, SEMA3B, SEMA6D, SFRP1, SGCA, SGIP1, SHC3, SHROOM3, SIX2, SLC16A14, SLC1A7, SLC22A3, SLC40A1, SLC6A6, SLITRK1, SLPI, SNAI1, SOD3, SORBS1, SPINT2, SPRY1, ST6GALNAC3, SUSD2, SVIL, SYNPO2, TGM1, TINAGL1, TLR4, TM4SF20, TMEM132B, TMEM59L, TMTC1, TNFRSF11B, TNFSF9, TNNC1, TNS3, TRHDE, TRMT9B, TRPC6, TSPAN12, TSPAN2, USP44, VIT, VTN, XKR6, ZBTB46, ZC3H12A
Column: Table_4.XLSX-up_in_Mx_Down_in_Md-Unnamed_0; Table_4.XLSX-up_in_Mx_Down_in_Md-Unnamed_1

Genes (769): ABCA3, ABCA7, ABCA8, ABCA9, ABLIM3, ACAN, ACKR3, ACKR4, ACP6, ACSL5, ACTA2, ACVR2A, ADAMTS14, ADAMTS3, ADAMTS4, ADAMTSL3, ADCY2, ADCY4, ADGRD1, ADGRF5, ADGRG2, ADGRG6, ADGRL4, ADM, ADORA1, ADRA2C, AFF2, AKAP19, AKR1B10, AMOT, ANGPTL1, ANGPTL4, ANGPTL7, ANK1, ANKRD1, ANKRD29, ANKRD37, ANKRD65, ANLN, ANOS1, ANXA3, AOX1, AP1S3, APBA2, AQP1, AQP11, AR, ARC, ARHGAP24, ARHGAP28, ARHGEF28, ARHGEF37, ATAD5, ATF5, ATF7IP2, ATP2A3, ATP8A1, ATP8B3, AURKA, B3GALNT1, B3GALT2, B3GNT5, B4GALNT1, BAIAP2L1, BAMBI, BARX1, BCAM, BCL2, BDH1, BDNF, BHLHE40, BLM, BMP2, BMP4, BMP6, BRIP1, BST1, BTG2, BUB1, BUB1B, C11orf96, C12orf75, C17orf67, C1QTNF2, C1orf53, C1orf74, C3, C3orf70, C5AR2, CA11, CACNA1H, CACNA2D3, CASP10, CAVIN2, CCDC136, CCDC3, CCNB1, CCND2, CCNE2, CD14, CD36, CD40, CD9, CDC42EP2, CDCA7, CDCP1, CDH10, CDH4, CDK1, CDK15, CDKN1C, CDKN3, CDO1, CEBPA, CELSR1, CELSR2, CEND1, CENPH, CENPU, CFAP119, CFD, CFI, CHDH, CHMP1B, CHODL, CHRDL1, CHST6, CIT, CLCF1, CLDN1, CLEC3B, CLGN, CMYA5, CNIH3, CNKSR2, CNTNAP2, COBLL1, COL10A1, COL11A1, COL12A1, COL3A1, COL4A1, COL4A4, COL4A5, COL5A3, COL8A1, COLGALT2, COMP, CORIN, COXFA4L2, CPA4, CPXM1, CPXM2, CRISPLD2, CRLF1, CRYAB, CSDC2, CSRNP1, CTSC, CTSH, CTSK, CXCL1, CXCL16, CXCL8, CYGB, CYP19A1, CYP26B1, CYRIA, CYYR1, DAB1, DAPK2, DBNDD1, DCHS1, DDIT4L, DDX11, DENND2A, DEPTOR, DES, DHRS13, DISP2, DKK1, DLGAP5, DLX1, DLX3, DLX5, DLX6, DMD, DMKN, DNAAF11, DNALI1, DNMT3B, DOCK4, DOK6, DOP1B, DPF3, DPP4, DRC11, DRP2, DTNA, DUOX1, DUSP2, DUSP6, E2F2, E2F8, EBF2, ECHDC3, EDA, EDIL3, EDNRA, EFNB2, EFNB3, EGFL6, EGFLAM, EGR3, EIF4E3, ELAPOR2, ELN, ELOVL2, EMB, EME1, EMILIN2, EMP1, EMX2, ENO3, ENPEP, ENPP1, EPB41, EPB41L4A, EPHA3, EPHA5, EPHB2, ERBB3, ERCC6L, ERRFI1, ESCO2, ETV1, EVI2A, EVI2B, EYA1, EYA2, EYA4, F2RL1, F3, FAM107B, FAM111B, FAM131B, FAM167A, FAM43A, FANCD2, FANCE, FBLN2, FBN1, FBN2, FBXO27, FBXO32, FGF9, FGFR2, FGL2, FHAD1, FHDC1, FKBP5, FLG, FMN1, FMN2, FNIP2, FRMD4B, FRMD5, FRMPD4, FRY, FZD4, FZD5, FZD8, GALNT13, GALNT18, GALNT3, GALNT6, GAP43, GAS1, GAS2L3, GATA2, GATA6, GCH1, GDF5, GEM, GKAP1, GLIPR1, GLIS1, GMPR, GNAL, GNG2, GNG7, GOLGA8A, GPAT2, GPAT3, GPNMB, GPR158, GPRC5A, GSAP, GUCY1A2, GXYLT2, GYG2, HAAO, HAND2, HAS1, HEPH, HERC6, HES1, HES4, HES5, HEY1, HEYL, HLA-DMA, HOMER2, HOXA1, HOXA10, HOXA11, HOXA5, HOXA7, HOXA9, HOXC10, HOXC11, HOXC4, HOXC6, HOXC8, HOXC9, HOXD8, HOXD9, HSD17B14, HSPB6, HSPB7, HSPB8, HYAL1, ID1, ID3, IER3, IFI27, IFI44, IGDCC4, IGF2, IGF2BP1, IGFBP2, IGFBP3, IGFBP7, IL11, IL12A, IL13RA2, IL16, IL17RD, IL1B, IL20RB, IL6, INHBB, INKA2, INSC, IQGAP3, IRF2BPL, IRF6, IRX5, ISM1, ITGA1, ITGA4, ITGA6, ITGA9, ITGB2, ITPKB, ITPR1, JUNB, KALRN, KCNA1, KCNB1, KCND2, KCNH1, KCNJ15, KCNJ2, KCNMA1, KCNQ5, KCNS3, KCTD16, KIAA1217, KIAA1755, KIF13B, KIF15, KIF20B, KIF24, KIF4A, KLF10, KLHL29, KRT14, KRT18, KRT19, KRT8, KRT80, KRTAP2-3, LAMA2, LAMA3, LAYN, LBH, LDB2, LDLRAD4, LEPR, LGR5, LHX8, LHX9, LIMCH1, LIPC, LITAF, LMOD1, LMX1B, LOC102724428, LOX, LOXL2, LPXN, LRATD1, LRRC15, LSAMP, LTBP1, LYN, LZTS1, MAB21L1, MAB21L2, MALL, MAMDC2, MAMSTR, MAP1LC3C, MAP3K8, MARCHF9, MASP1, MAST4, MATCAP2, MCAM, MDK, MEDAG, MEIS2, MET, MFAP3L, MGP, MIDN, MME, MND1, MROH6, MSX2, MTFR2, MX1, MXRA5, MYH1, MYH11, MYH2, MYO15B, MYOZ2, MYPN, NAMPT, NCALD, NCAM1, NCAM2, NCAPH, NCF2, NCKAP5, NEDD4L, NEIL1, NEK10, NEK7, NES, NETO2, NEURL1B, NHSL2, NLGN1, NME5, NMNAT2, NOG, NPR1, NR2F1, NR4A1, NR4A2, NR4A3, NREP, NRK, NRN1, NRXN3, NTN4, NTNG1, NTNG2, NUAK1, NUDT13, NUDT14, NUF2, NUSAP1, NXN, OAF, OAS2, OCLN, OIP5, OLFM2, OPCML, OSBPL7, P2RX6, PADI2, PAPPA2, PAPSS2, PARD6A, PARD6G, PAX1, PAX9, PBK, PCBP3, PCDH7, PCDH9, PCDHGC5, PCOLCE2, PCSK1, PCSK9, PDE10A, PDE1A, PDE4B, PDE4D, PDE5A, PELI2, PER1, PFKFB3, PHKA1, PIEZO2, PIM2, PITX1, PKDCC, PKIA, PKP3, PLA2G2A, PLA2G4C, PLBD1, PLCB4, PLCD4, PLEKHA6, PLK2, PLXNC1, PM20D2, PNMA8B, PNPLA7, PODXL, POSTN, POU2F2, POU3F3, PPP1R14C, PRICKLE1, PRKAR2B, PRMT2IP, PROCR, PRR15, PRR5L, PRRT2, PRSS35, PSTPIP1, PTGER4, PTGIR, PTGS2, PTN, PTPN3, PTPRH, PTX3, PXDC1, RAB11FIP1, RAB11FIP4, RAB27B, RAB3A, RAB3IP, RABGAP1, RAD54B, RAD54L, RAMP1, RARRES1, RARRES2, RASD1, RASSF3, RASSF4, RAVER2, RBM47, RBP4, RBPMS2, RCAN1, RDH10, RELT, RERG, RFX8, RGS16, RHOF, RIMS1, RIMS3, RIPK3, RIPK4, RIPOR2, RMI2, RNF112, RNF125, RNF144A, RNF144B, ROBO2, ROR2, RRAD, RRAGD, SACK1H, SALL2, SAMD12, SAPCD2, SBSPON, SCG2, SCN1B, SCN3A, SCN9A, SCUBE3, SDC1, SELENOP, SEMA3A, SEMA3C, SEMA3D, SERPINB2, SERPINE1, SERPINE2, SERPINF1, SESN3, SFRP2, SFRP4, SGCA, SGIP1, SH3BP1, SH3RF2, SHF, SHMT1, SHROOM3, SIGLEC15, SIX1, SIX2, SKAP2, SLC12A8, SLC14A1, SLC16A4, SLC16A9, SLC1A2, SLC25A29, SLC2A12, SLC39A8, SLC4A11, SLC4A8, SLC7A14, SLC7A2, SLITRK4, SMAD7, SMAGP, SMIM43, SMOC1, SNAI1, SNCG, SNX25, SORBS2, SORCS2, SORT1, SOX9, SPATA13, SPC24, SPC25, SPIRE2, SPMIP4, SPOCD1, SPRY4, SPTBN5, SPTLC3, SRGAP3, SSTR1, STARD8, STC1, STEAP1B, STK32B, STK33, STMN1, STMN2, STON1, STRIP2, STX1B, SULF2, SVIP, SYNDIG1, SYNGR2, SYNM, SYNPO2, SYPL2, SYT14, SYT7, TBX18, TDRP, TEC, TEK, TENM2, TFAP2C, TGFBI, THAP2, THBD, THEMIS2, THSD4, THSD7B, TINAGL1, TIPARP, TIPE3, TLCD4, TLL2, TLR1, TMC7, TMEM130, TMEM132A, TMEM158, TMEM233, TMEM26, TMEM59L, TMEM86A, TMEM97, TMTC1, TMTC2, TNC, TNFAIP2, TNFAIP6, TNFAIP8, TNFRSF11B, TNFRSF19, TNFRSF1B, TNFSF9, TNNT3, TNS3, TNXB, TOM1L1, TOR4A, TOX2, TP63, TRABD2A, TRH, TROAP, TRPC4, TSHZ2, TSKS, TSPAN18, TSPOAP1, TTK, TTYH2, TWIST2, TXLNB, TXNIP, TYW1B, UAP1L1, ULBP1, UNC13A, USP18, USP2, VCAM1, VEGFB, VEPH1, VIT, VSNL1, VWA1, WNK4, WNT16, WNT5B, WWC1, YPEL1, ZC3H12A, ZFP14, ZMYND10, ZNF331, ZNF385D, ZNF391, ZNF454, ZNF660, ZNF792, ZNF853, ZSCAN31
Column: Table_3.XLSX-All_diff_exp_genes-Unnamed_0
Caption: down- and 480 genes up-regulated in mandibular hPDCs (Figure 5C and Supplementary Tables S2, **S3**)  List of up- and downregulated genes of hPDCs obtained from mandible compared to tibial hPDCs  Click here for additional data file

Genes (769): ABCA3, ABCA7, ABCA8, ABCA9, ABLIM3, ACAN, ACKR3, ACKR4, ACP6, ACSL5, ACTA2, ACVR2A, ADAMTS14, ADAMTS3, ADAMTS4, ADAMTSL3, ADCY2, ADCY4, ADGRD1, ADGRF5, ADGRG2, ADGRG6, ADGRL4, ADM, ADORA1, ADRA2C, AFF2, AKAP19, AKR1B10, AMOT, ANGPTL1, ANGPTL4, ANGPTL7, ANK1, ANKRD1, ANKRD29, ANKRD37, ANKRD65, ANLN, ANOS1, ANXA3, AOX1, AP1S3, APBA2, AQP1, AQP11, AR, ARC, ARHGAP24, ARHGAP28, ARHGEF28, ARHGEF37, ATAD5, ATF5, ATF7IP2, ATP2A3, ATP8A1, ATP8B3, AURKA, B3GALNT1, B3GALT2, B3GNT5, B4GALNT1, BAIAP2L1, BAMBI, BARX1, BCAM, BCL2, BDH1, BDNF, BHLHE40, BLM, BMP2, BMP4, BMP6, BRIP1, BST1, BTG2, BUB1, BUB1B, C11orf96, C12orf75, C17orf67, C1QTNF2, C1orf53, C1orf74, C3, C3orf70, C5AR2, CA11, CACNA1H, CACNA2D3, CASP10, CAVIN2, CCDC136, CCDC3, CCNB1, CCND2, CCNE2, CD14, CD36, CD40, CD9, CDC42EP2, CDCA7, CDCP1, CDH10, CDH4, CDK1, CDK15, CDKN1C, CDKN3, CDO1, CEBPA, CELSR1, CELSR2, CEND1, CENPH, CENPU, CFAP119, CFD, CFI, CHDH, CHMP1B, CHODL, CHRDL1, CHST6, CIT, CLCF1, CLDN1, CLEC3B, CLGN, CMYA5, CNIH3, CNKSR2, CNTNAP2, COBLL1, COL10A1, COL11A1, COL12A1, COL3A1, COL4A1, COL4A4, COL4A5, COL5A3, COL8A1, COLGALT2, COMP, CORIN, COXFA4L2, CPA4, CPXM1, CPXM2, CRISPLD2, CRLF1, CRYAB, CSDC2, CSRNP1, CTSC, CTSH, CTSK, CXCL1, CXCL16, CXCL8, CYGB, CYP19A1, CYP26B1, CYRIA, CYYR1, DAB1, DAPK2, DBNDD1, DCHS1, DDIT4L, DDX11, DENND2A, DEPTOR, DES, DHRS13, DISP2, DKK1, DLGAP5, DLX1, DLX3, DLX5, DLX6, DMD, DMKN, DNAAF11, DNALI1, DNMT3B, DOCK4, DOK6, DOP1B, DPF3, DPP4, DRC11, DRP2, DTNA, DUOX1, DUSP2, DUSP6, E2F2, E2F8, EBF2, ECHDC3, EDA, EDIL3, EDNRA, EFNB2, EFNB3, EGFL6, EGFLAM, EGR3, EIF4E3, ELAPOR2, ELN, ELOVL2, EMB, EME1, EMILIN2, EMP1, EMX2, ENO3, ENPEP, ENPP1, EPB41, EPB41L4A, EPHA3, EPHA5, EPHB2, ERBB3, ERCC6L, ERRFI1, ESCO2, ETV1, EVI2A, EVI2B, EYA1, EYA2, EYA4, F2RL1, F3, FAM107B, FAM111B, FAM131B, FAM167A, FAM43A, FANCD2, FANCE, FBLN2, FBN1, FBN2, FBXO27, FBXO32, FGF9, FGFR2, FGL2, FHAD1, FHDC1, FKBP5, FLG, FMN1, FMN2, FNIP2, FRMD4B, FRMD5, FRMPD4, FRY, FZD4, FZD5, FZD8, GALNT13, GALNT18, GALNT3, GALNT6, GAP43, GAS1, GAS2L3, GATA2, GATA6, GCH1, GDF5, GEM, GKAP1, GLIPR1, GLIS1, GMPR, GNAL, GNG2, GNG7, GOLGA8A, GPAT2, GPAT3, GPNMB, GPR158, GPRC5A, GSAP, GUCY1A2, GXYLT2, GYG2, HAAO, HAND2, HAS1, HEPH, HERC6, HES1, HES4, HES5, HEY1, HEYL, HLA-DMA, HOMER2, HOXA1, HOXA10, HOXA11, HOXA5, HOXA7, HOXA9, HOXC10, HOXC11, HOXC4, HOXC6, HOXC8, HOXC9, HOXD8, HOXD9, HSD17B14, HSPB6, HSPB7, HSPB8, HYAL1, ID1, ID3, IER3, IFI27, IFI44, IGDCC4, IGF2, IGF2BP1, IGFBP2, IGFBP3, IGFBP7, IL11, IL12A, IL13RA2, IL16, IL17RD, IL1B, IL20RB, IL6, INHBB, INKA2, INSC, IQGAP3, IRF2BPL, IRF6, IRX5, ISM1, ITGA1, ITGA4, ITGA6, ITGA9, ITGB2, ITPKB, ITPR1, JUNB, KALRN, KCNA1, KCNB1, KCND2, KCNH1, KCNJ15, KCNJ2, KCNMA1, KCNQ5, KCNS3, KCTD16, KIAA1217, KIAA1755, KIF13B, KIF15, KIF20B, KIF24, KIF4A, KLF10, KLHL29, KRT14, KRT18, KRT19, KRT8, KRT80, KRTAP2-3, LAMA2, LAMA3, LAYN, LBH, LDB2, LDLRAD4, LEPR, LGR5, LHX8, LHX9, LIMCH1, LIPC, LITAF, LMOD1, LMX1B, LOX, LOXL2, LPXN, LRATD1, LRRC15, LSAMP, LTBP1, LYN, LZTS1, MAB21L1, MAB21L2, MALL, MAMDC2, MAMSTR, MAP1LC3C, MAP3K8, MASP1, MAST4, MATCAP2, MCAM, MDK, MEDAG, MEIS2, MET, MFAP3L, MGP, MIDN, MME, MND1, MROH6, MSX2, MTFR2, MX1, MXRA5, MYH1, MYH11, MYH2, MYO15B, MYOZ2, MYPN, NAMPT, NCALD, NCAM1, NCAM2, NCAPH, NCF2, NCKAP5, NEDD4L, NEIL1, NEK10, NEK7, NES, NETO2, NEURL1B, NHSL2, NLGN1, NME5, NMNAT2, NOG, NPR1, NR2F1, NR4A1, NR4A2, NR4A3, NREP, NRK, NRN1, NRXN3, NTN4, NTNG1, NTNG2, NUAK1, NUDT13, NUDT14, NUF2, NUSAP1, NXN, OAF, OAS2, OCLN, OIP5, OLFM2, OPCML, OSBPL7, P2RX6, PADI2, PAPPA2, PAPSS2, PARD6A, PARD6G, PAX1, PAX9, PBK, PCBP3, PCDH7, PCDH9, PCDHGC5, PCOLCE2, PCSK1, PCSK9, PDE10A, PDE1A, PDE4B, PDE4D, PDE5A, PDK3, PELI2, PER1, PFKFB3, PHKA1, PIEZO2, PIM2, PITX1, PKDCC, PKIA, PKP3, PLA2G2A, PLA2G4C, PLBD1, PLCB4, PLCD4, PLEKHA6, PLK2, PLXNC1, PM20D2, PNMA8B, PNPLA7, PODXL, POSTN, POU2F2, POU3F3, PPP1R14C, PRICKLE1, PRKAR2B, PRMT2IP, PROCR, PRR15, PRR5L, PRRT2, PRSS35, PSTPIP1, PTGER4, PTGIR, PTGS2, PTN, PTPN3, PTPRH, PTX3, PXDC1, RAB11FIP1, RAB11FIP4, RAB27B, RAB3A, RAB3IP, RABGAP1, RAD54B, RAD54L, RAMP1, RARRES1, RARRES2, RASD1, RASSF3, RASSF4, RAVER2, RBM47, RBP4, RBPMS2, RCAN1, RDH10, RELT, RERG, RFLNA, RFX8, RGS16, RHOF, RIMS1, RIMS3, RIPK3, RIPK4, RIPOR2, RMI2, RNF112, RNF125, RNF144A, RNF144B, ROBO2, ROR2, RRAD, RRAGD, SACK1H, SALL2, SAMD12, SAPCD2, SBSPON, SCG2, SCN1B, SCN3A, SCN9A, SCUBE3, SDC1, SELENOP, SEMA3A, SEMA3C, SEMA3D, SERPINB2, SERPINE1, SERPINE2, SERPINF1, SESN3, SFRP2, SFRP4, SGCA, SGIP1, SH3BP1, SH3RF2, SHF, SHMT1, SHROOM3, SIGLEC15, SIX1, SIX2, SKAP2, SLC12A8, SLC14A1, SLC16A4, SLC16A9, SLC1A2, SLC25A29, SLC2A12, SLC39A8, SLC4A11, SLC4A8, SLC7A14, SLC7A2, SLITRK4, SMAD7, SMAGP, SMIM43, SMOC1, SNAI1, SNCG, SNX25, SORBS2, SORCS2, SORT1, SOX9, SPATA13, SPC24, SPC25, SPIRE2, SPMIP4, SPOCD1, SPRY4, SPTBN5, SPTLC3, SRGAP3, SSTR1, STARD8, STC1, STEAP1B, STK32B, STK33, STMN1, STMN2, STON1, STRIP2, STX1B, SULF2, SVIP, SYNDIG1, SYNGR2, SYNM, SYNPO2, SYPL2, SYT14, SYT7, TBX18, TDRP, TEC, TEK, TENM2, TFAP2C, TGFBI, THAP2, THBD, THEMIS2, THSD4, THSD7B, TINAGL1, TIPARP, TIPE3, TLCD4, TLL2, TLR1, TMC7, TMEM130, TMEM132A, TMEM158, TMEM233, TMEM26, TMEM59L, TMEM86A, TMEM97, TMTC1, TMTC2, TNC, TNFAIP2, TNFAIP6, TNFAIP8, TNFRSF11B, TNFRSF19, TNFRSF1B, TNFSF9, TNNT3, TNS3, TNXB, TOM1L1, TOR4A, TOX2, TP63, TRABD2A, TRH, TROAP, TRPC4, TSHZ2, TSKS, TSPAN18, TSPOAP1, TTK, TTYH2, TWIST2, TXLNB, TXNIP, TYW1B, UAP1L1, ULBP1, UNC13A, USP18, USP2, VCAM1, VEGFB, VEPH1, VIT, VSNL1, VWA1, WNK4, WNT16, WNT5B, WWC1, YPEL1, ZC3H12A, ZFP14, ZMYND10, ZNF331, ZNF385D, ZNF391, ZNF454, ZNF660, ZNF792, ZNF853, ZSCAN31
Column: Table_3.XLSX-All_diff_exp_genes-Unnamed_1

Genes (439): ABCA3, ABCA7, ACP6, ACTA2, ACVR2A, ADAMTS14, ADAMTS3, ADAMTSL3, ADCY2, ADGRG2, AKR1B10, AMOT, ANK1, ANKRD29, ANKRD65, ANLN, ANOS1, ANXA3, AP1S3, APBA2, AQP11, AR, ARHGAP28, ARHGEF28, ARHGEF37, ATAD5, ATF7IP2, ATP8A1, ATP8B3, AURKA, B3GALNT1, B3GNT5, B4GALNT1, BAIAP2L1, BARX1, BCAM, BCL2, BDH1, BLM, BMP2, BMP4, BRIP1, BUB1, BUB1B, C17orf67, C1QTNF2, C1orf74, C3orf70, CA11, CACNA2D3, CCNB1, CCND2, CCNE2, CD40, CD9, CDCA7, CDCP1, CDK1, CDK15, CDKN1C, CDKN3, CDO1, CELSR1, CELSR2, CENPH, CENPU, CFAP119, CFI, CHDH, CHODL, CHRDL1, CHST6, CIT, CLDN1, CLGN, CMYA5, CNIH3, CNTNAP2, COL10A1, COL11A1, COLGALT2, CORIN, CPA4, CPXM1, CPXM2, CRISPLD2, CSDC2, CTSH, CTSK, CXCL16, CYRIA, CYYR1, DAPK2, DBNDD1, DCHS1, DDIT4L, DDX11, DENND2A, DES, DHRS13, DLGAP5, DLX1, DLX5, DLX6, DNAAF11, DNALI1, DNMT3B, DOCK4, DOK6, DOP1B, DPF3, DPP4, DRC11, DRP2, DTNA, DUOX1, DUSP6, E2F2, E2F8, ECHDC3, EDA, EDIL3, EDNRA, EFNB3, EGFL6, EIF4E3, ELOVL2, EMB, EME1, ENO3, ENPEP, ENPP1, EPB41, EPB41L4A, EPHB2, ERCC6L, ERRFI1, ESCO2, ETV1, EVI2A, EVI2B, EYA1, EYA2, EYA4, F2RL1, FAM107B, FAM111B, FANCD2, FANCE, FBXO27, FBXO32, FGFR2, FHAD1, FKBP5, FLG, FMN1, FRMD4B, FRMD5, FZD5, GALNT18, GALNT3, GALNT6, GAP43, GAS1, GAS2L3, GDF5, GKAP1, GLIPR1, GLIS1, GMPR, GNAL, GNG2, GNG7, GOLGA8A, GPAT2, GPNMB, GPR158, GSAP, GXYLT2, GYG2, HAAO, HAND2, HEPH, HERC6, HLA-DMA, HOMER2, HSD17B14, IFI44, IGDCC4, IGF2, IGFBP2, IL12A, IL16, IL17RD, INHBB, INSC, IQGAP3, IRF6, IRX5, ISM1, ITGA6, ITGB2, ITPKB, ITPR1, KALRN, KCNA1, KCNB1, KCNJ2, KCNMA1, KCNQ5, KCNS3, KIAA1217, KIAA1755, KIF13B, KIF15, KIF20B, KIF24, KIF4A, KRT19, KRT80, KRTAP2-3, LAMA3, LAYN, LDB2, LEPR, LHX8, LITAF, LMOD1, LRATD1, LSAMP, LTBP1, LYN, LZTS1, MAB21L1, MAB21L2, MAMSTR, MAP1LC3C, MARCHF9, MAST4, MATCAP2, MCAM, MDK, MET, MGP, MND1, MROH6, MSX2, MTFR2, MX1, MXRA5, MYH11, MYO15B, MYPN, NCAM1, NCAM2, NCAPH, NCF2, NEDD4L, NEIL1, NEK10, NES, NETO2, NEURL1B, NHSL2, NME5, NOG, NR2F1, NTNG1, NTNG2, NUDT13, NUDT14, NUF2, NUSAP1, NXN, OAS2, OCLN, OIP5, OSBPL7, P2RX6, PARD6A, PARD6G, PAX1, PAX9, PBK, PCBP3, PCDHGC5, PDE5A, PELI2, PHKA1, PIEZO2, PIM2, PITX1, PKIA, PLBD1, PLCB4, PLCD4, PLK2, PLXNC1, PM20D2, PNMA8B, PNPLA7, POU2F2, POU3F3, PRICKLE1, PRKAR2B, PRR5L, PRRT2, PRSS35, PTGER4, PTN, PTPN3, RAB11FIP1, RAB11FIP4, RAB27B, RAB3IP, RAD54B, RAD54L, RAMP1, RARRES1, RARRES2, RASSF3, RASSF4, RAVER2, RBM47, RBPMS2, RFX8, RHOF, RIMS3, RMI2, RNF112, RNF125, RNF144A, RNF144B, ROR2, RRAGD, SACK1H, SALL2, SAPCD2, SCG2, SCN1B, SDC1, SELENOP, SEMA3A, SERPINF1, SESN3, SFRP2, SFRP4, SH3BP1, SH3RF2, SHF, SHMT1, SIGLEC15, SIX1, SIX2, SLC12A8, SLC14A1, SLC16A4, SLC1A2, SLC25A29, SLC2A12, SLC4A11, SLC4A8, SLC7A2, SMAGP, SMOC1, SORT1, SOX9, SPATA13, SPC24, SPC25, SPIRE2, SPMIP4, SPOCD1, SPTLC3, SRGAP3, STARD8, STEAP1B, STK33, STMN1, STON1, STRIP2, STX1B, SULF2, SVIP, SYNGR2, SYNM, SYT14, SYT7, TDRP, TEC, TFAP2C, THEMIS2, THSD4, TLCD4, TLL2, TLR1, TMC7, TMEM130, TMEM132A, TMEM158, TMEM26, TMEM86A, TMEM97, TMTC1, TNFRSF19, TNFRSF1B, TNS3, TOM1L1, TOR4A, TOX2, TP63, TRABD2A, TROAP, TSPAN18, TSPOAP1, TTK, TTYH2, TXLNB, TXNIP, UAP1L1, USP18, VCAM1, VEGFB, VIT, VSNL1, VWA1, WNT16, WNT5B, WWC1, YPEL1, ZFP14, ZMYND10, ZNF385D, ZNF391, ZNF454, ZNF660, ZNF792, ZNF853, ZSCAN31
Column: Table_3.XLSX-Down_in_T_Up_in_Md-Unnamed_0

Genes (440): ABCA3, ABCA7, ACP6, ACTA2, ACVR2A, ADAMTS14, ADAMTS3, ADAMTSL3, ADCY2, ADGRG2, AKR1B10, AMOT, ANK1, ANKRD29, ANKRD65, ANLN, ANOS1, ANXA3, AP1S3, APBA2, AQP11, AR, ARHGAP28, ARHGEF28, ARHGEF37, ATAD5, ATF7IP2, ATP8A1, ATP8B3, AURKA, B3GALNT1, B3GNT5, B4GALNT1, BAIAP2L1, BARX1, BCAM, BCL2, BDH1, BLM, BMP2, BMP4, BRIP1, BUB1, BUB1B, C17orf67, C1QTNF2, C1orf74, C3orf70, CA11, CACNA2D3, CCNB1, CCND2, CCNE2, CD40, CD9, CDCA7, CDCP1, CDK1, CDK15, CDKN1C, CDKN3, CDO1, CELSR1, CELSR2, CENPH, CENPU, CFAP119, CFI, CHDH, CHODL, CHRDL1, CHST6, CIT, CLDN1, CLGN, CMYA5, CNIH3, CNTNAP2, COL10A1, COL11A1, COLGALT2, CORIN, CPA4, CPXM1, CPXM2, CRISPLD2, CSDC2, CTSH, CTSK, CXCL16, CYRIA, CYYR1, DAPK2, DBNDD1, DCHS1, DDIT4L, DDX11, DENND2A, DES, DHRS13, DLGAP5, DLX1, DLX5, DLX6, DNAAF11, DNALI1, DNMT3B, DOCK4, DOK6, DOP1B, DPF3, DPP4, DRC11, DRP2, DTNA, DUOX1, DUSP6, E2F2, E2F8, ECHDC3, EDA, EDIL3, EDNRA, EFNB3, EGFL6, EIF4E3, ELOVL2, EMB, EME1, ENO3, ENPEP, ENPP1, EPB41, EPB41L4A, EPHB2, ERCC6L, ERRFI1, ESCO2, ETV1, EVI2A, EVI2B, EYA1, EYA2, EYA4, F2RL1, FAM107B, FAM111B, FANCD2, FANCE, FBXO27, FBXO32, FGFR2, FHAD1, FKBP5, FLG, FMN1, FRMD4B, FRMD5, FZD5, GALNT18, GALNT3, GALNT6, GAP43, GAS1, GAS2L3, GDF5, GKAP1, GLIPR1, GLIS1, GMPR, GNAL, GNG2, GNG7, GOLGA8A, GPAT2, GPNMB, GPR158, GSAP, GXYLT2, GYG2, HAAO, HAND2, HEPH, HERC6, HLA-DMA, HOMER2, HSD17B14, IFI44, IGDCC4, IGF2, IGFBP2, IL12A, IL16, IL17RD, INHBB, INSC, IQGAP3, IRF6, IRX5, ISM1, ITGA6, ITGB2, ITPKB, ITPR1, KALRN, KCNA1, KCNB1, KCNJ2, KCNMA1, KCNQ5, KCNS3, KIAA1217, KIAA1755, KIF13B, KIF15, KIF20B, KIF24, KIF4A, KRT19, KRT80, KRTAP2-3, LAMA3, LAYN, LDB2, LEPR, LHX8, LITAF, LMOD1, LRATD1, LSAMP, LTBP1, LYN, LZTS1, MAB21L1, MAB21L2, MAMSTR, MAP1LC3C, MAST4, MATCAP2, MCAM, MDK, MET, MGP, MND1, MROH6, MSX2, MTFR2, MX1, MXRA5, MYH11, MYO15B, MYPN, NCAM1, NCAM2, NCAPH, NCF2, NEDD4L, NEIL1, NEK10, NES, NETO2, NEURL1B, NHSL2, NME5, NOG, NR2F1, NTNG1, NTNG2, NUDT13, NUDT14, NUF2, NUSAP1, NXN, OAS2, OCLN, OIP5, OSBPL7, P2RX6, PARD6A, PARD6G, PAX1, PAX9, PBK, PCBP3, PCDHGC5, PDE5A, PDK3, PELI2, PHKA1, PIEZO2, PIM2, PITX1, PKIA, PLBD1, PLCB4, PLCD4, PLK2, PLXNC1, PM20D2, PNMA8B, PNPLA7, POU2F2, POU3F3, PRICKLE1, PRKAR2B, PRR5L, PRRT2, PRSS35, PTGER4, PTN, PTPN3, RAB11FIP1, RAB11FIP4, RAB27B, RAB3IP, RAD54B, RAD54L, RAMP1, RARRES1, RARRES2, RASSF3, RASSF4, RAVER2, RBM47, RBPMS2, RFLNA, RFX8, RHOF, RIMS3, RMI2, RNF112, RNF125, RNF144A, RNF144B, ROR2, RRAGD, SACK1H, SALL2, SAPCD2, SCG2, SCN1B, SDC1, SELENOP, SEMA3A, SERPINF1, SESN3, SFRP2, SFRP4, SH3BP1, SH3RF2, SHF, SHMT1, SIGLEC15, SIX1, SIX2, SLC12A8, SLC14A1, SLC16A4, SLC1A2, SLC25A29, SLC2A12, SLC4A11, SLC4A8, SLC7A2, SMAGP, SMOC1, SORT1, SOX9, SPATA13, SPC24, SPC25, SPIRE2, SPMIP4, SPOCD1, SPTLC3, SRGAP3, STARD8, STEAP1B, STK33, STMN1, STON1, STRIP2, STX1B, SULF2, SVIP, SYNGR2, SYNM, SYT14, SYT7, TDRP, TEC, TFAP2C, THEMIS2, THSD4, TLCD4, TLL2, TLR1, TMC7, TMEM130, TMEM132A, TMEM158, TMEM26, TMEM86A, TMEM97, TMTC1, TNFRSF19, TNFRSF1B, TNS3, TOM1L1, TOR4A, TOX2, TP63, TRABD2A, TROAP, TSPAN18, TSPOAP1, TTK, TTYH2, TXLNB, TXNIP, UAP1L1, USP18, VCAM1, VEGFB, VIT, VSNL1, VWA1, WNT16, WNT5B, WWC1, YPEL1, ZFP14, ZMYND10, ZNF385D, ZNF391, ZNF454, ZNF660, ZNF792, ZNF853, ZSCAN31
Column: Table_3.XLSX-Down_in_T_Up_in_Md-Unnamed_1

Paper: PMC7723972 (part 1 of 2)
